Source: Rummagene, which extracts columns of genes from supplementary tables. Genes are given as human symbols even where the study used another organism, and not in the table's order.

Genes (255): AIF1, AKNA, AMD1, ANP32B, ANXA1, APOBEC3G, ARL4C, ATP1B3, BRD2, BTF3, C12orf57, CCL3, CCL3L1, CCL4, CCL4L2, CCL5, CCR6, CCR7, CD48, CD52, CD55, CD69, CD74, CD81, CD8A, CEMIP2, CLEC2B, CMC1, CNOT6L, COMMD6, COX4I1, COX7C, CREM, CRTAM, CST7, CTSC, CTSW, CXCR4, CYBA, CYTIP, DDX3X, DDX5, DNAJA1, DUSP1, DUSP2, EEF1A1, EEF1B2, EEF1D, EEF2, EFHD2, EIF3E, EIF3F, EIF3H, EIF3K, EIF3L, EIF4B, FAU, FGFBP2, FOS, FOSB, FOXP1, FTH1, FYN, GNLY, GPR183, GZMA, GZMB, GZMH, GZMK, GZMM, H3-3B, H4C3, HCST, HLA-A, HLA-B, HLA-C, HLA-DPA1, HLA-DPB1, HLA-DQA1, HLA-DRA, HLA-DRB1, HNRNPA1, HSPE1, ID2, IDI1, IDS, IER2, IFNG, IFRD1, IL32, IL7R, IRF1, JUN, JUNB, JUND, KLF2, KLF6, KLRB1, KLRD1, KLRG1, LDHB, LEF1, LEPROTL1, LMNA, LTB, LYST, MCL1, METRNL, MYADM, MZT2B, NACA, NDFIP1, NEU1, NFKBIA, NKG7, NOP53, NOSIP, NPM1, NR4A2, NSA2, OAZ1, PABPC1, PFDN5, PIK3R1, PPP2R5C, PRF1, PRMT2, PTPN7, PTPRC, PYHIN1, RACK1, RASGEF1B, REL, RGS1, RGS10, RNF19A, RORA, RPL10, RPL10A, RPL11, RPL12, RPL13, RPL13A, RPL14, RPL15, RPL17, RPL18, RPL18A, RPL19, RPL21, RPL22, RPL23, RPL23A, RPL24, RPL26, RPL27, RPL27A, RPL28, RPL29, RPL3, RPL30, RPL31, RPL32, RPL34, RPL35, RPL35A, RPL36, RPL36A, RPL37, RPL37A, RPL38, RPL39, RPL4, RPL41, RPL5, RPL6, RPL7, RPL7A, RPL8, RPL9, RPLP0, RPLP1, RPLP2, RPS10, RPS11, RPS12, RPS13, RPS14, RPS15, RPS15A, RPS16, RPS17, RPS18, RPS19, RPS2, RPS20, RPS21, RPS23, RPS24, RPS25, RPS26, RPS27, RPS27A, RPS28, RPS29, RPS3, RPS3A, RPS4X, RPS4Y1, RPS5, RPS6, RPS7, RPS8, RPS9, RPSA, RSL1D1, RUNX3, S100A11, S100A4, S100A8, S100A9, SARAF, SDCBP, SELL, SERTAD1, SF1, SH2D1A, SLA, SLC25A6, SMDT1, SNRPD2, SOCS3, SRGN, SRSF2, SRSF7, SSR2, TAGAP, TNF, TNFAIP3, TNFSF9, TOMM7, TPT1, TRABD2A, TUBA4A, TYROBP, UBA52, UBB, UQCRB, UXT, VIM, XCL1, XCL2, ZEB2, ZFP36L1, ZNF331
Column: 41598_2024_80993_MOESM1_ESM.xlsx-Table_S4-Unnamed_6

Genes (859): AAK1, ABCA1, ABHD15, ABRACL, ACSM3, ACTB, ACTG1, ADA, ADAM10, ADAM23, ADAM28, ADAR, ADARB1, ADK, AEBP1, AFF3, AHNAK, AIF1, AKAP12, ALG13, ANKRD11, ANP32A, ANP32B, APBB1IP, APBB2, APP, AREG, ARHGDIB, ARID1B, ARID4B, ARID5B, ARL4A, ARL4C, ARMH1, ARPC1B, ARPP21, ASXL1, ATF4, ATP1B3, ATP2A3, ATP2B1, ATP5F1A, ATP5F1B, ATP5F1C, ATP5MC2, ATP5MC3, ATP5MF, ATP5MG, ATP5MJ, ATP5PF, ATP5PO, ATP6V0B, ATP8A1, B2M, BACH2, BAHCC1, BANK1, BASP1, BAZ2A, BAZ2B, BCAS2, BCL11A, BCL2, BCL2A1, BCL7A, BCOR, BCR, BIRC3, BMP3, BPTF, BTBD3, BTF3, BTG1, BTG2, BTK, C1orf162, CALHM6, CALM1, CALM2, CAMK2D, CAST, CBFA2T3, CBX3, CBX4, CCDC112, CCDC191, CCDC69, CCDC85B, CCDC88A, CCND3, CCNG2, CCNI, CCR7, CD19, CD22, CD24, CD34, CD37, CD38, CD40, CD44, CD48, CD52, CD55, CD69, CD70, CD72, CD74, CD79A, CD79B, CD81, CD82, CD83, CD9, CD99, CDC25B, CDC40, CDHR3, CDK13, CDK6, CDKN2D, CECR2, CEMIP2, CENPF, CFAP73, CFL1, CHCHD2, CHCHD7, CHD9, CHLSN, CHML, CHMP1B, CHP1, CHST12, CLEC2D, CLIC1, CMTM6, CMTM7, CMTM8, CNOT6L, COL19A1, COL5A1, COMMD6, COMT, CORO1A, COTL1, COX6A1, COX6C, COX7A2, COX8A, COXFA4, CREM, CRIP1, CSNK1E, CSNK2A1, CTBP2, CTCF, CTSH, CTSS, CUX1, CXCR4, CXCR5, CXXC5, CYB5R4, CYBA, CYCS, CYFIP2, CYGB, CYTIP, DBI, DCAF12, DCK, DDAH2, DDIT4, DDX17, DDX21, DDX54, DEK, DEPP1, DESI2, DGKD, DNTT, DOCK10, DOK3, DTX1, DUSP1, DUSP2, DUT, DYNC1H1, DYNLL1, EAF2, EBF1, EEF1A1, EEF1B2, EGFL7, EID1, EIF1, EIF2AK2, EIF3E, EIF3F, EIF3L, EIF4A3, EIF4G2, ELK3, ELOB, ELOVL5, EMP2, EMP3, ENG, ENO1, EPSTI1, ERG, ERGIC1, ERP29, ESD, ETS2, EVI2B, EZR, FAU, FBXO25, FCER2, FCMR, FCRL1, FCRL2, FCRL3, FCRLA, FHIT, FKBP1A, FMNL1, FNBP1, FOS, FOSB, FOSL2, FOXP1, FTH1, FTL, FXYD5, GADD45A, GAPDH, GAS7, GBP4, GGA2, GLCCI1, GLRX, GLRX5, GLUL, GMFG, GNAI2, GNAS, GNB1, GNB5, GNG11, GNG5, GOLGA4, GPATCH2L, GPBP1, GPR183, GPX4, GRHPR, GRK2, GSTP1, GTF2I, GUK1, GYPC, H1-10, H1-2, H1-3, H2AC20, H2AC6, H2AZ1, H2AZ2, H3-3A, H3-3B, H4C3, HCK, HDGF, HERC5, HERPUD1, HES6, HHEX, HIP1, HLA-A, HLA-B, HLA-C, HLA-DMB, HLA-DOB, HLA-DPA1, HLA-DPB1, HLA-DQA1, HLA-DQA2, HLA-DQB1, HLA-DRA, HLA-DRB1, HMGA1, HMGB1, HMGB2, HMGN1, HMGN2, HMGN3, HMHB1, HNRNPA1, HNRNPA2B1, HNRNPA3, HNRNPC, HNRNPD, HNRNPDL, HNRNPH1, HNRNPK, HNRNPM, HNRNPR, HPS4, HRK, HSH2D, HSP90AA1, HSPA8, HSPD1, HSPH1, HVCN1, ID2, IDI1, IDS, IER2, IER5, IFI16, IFI44L, IFI6, IFNAR1, IGF2R, IGFBP7, IGLL1, IGLL5, IKZF2, IL2RG, IL4R, INAFM2, IQGAP1, IQGAP2, IRAG2, IRF4, IRF8, ISCU, ISG15, ISG20, ITGB1, ITM2B, ITM2C, ITPR1, JCHAIN, JMJD1C, JUN, JUNB, JUND, JUP, KANK2, KDM1B, KDM4B, KDM5A, KDM6B, KHDRBS1, KIF5B, KIN, KLF10, KLF2, KLF3, KLF6, KLHL14, KLHL24, KMT2A, KTN1, LAIR1, LAMP5, LAPTM5, LAT2, LCN6, LDHA, LDHB, LDLRAD4, LEF1, LETM1, LGALS1, LGALS9, LHPP, LIG4, LIMD2, LMNA, LRRFIP1, LST1, LTB, LUC7L3, LY9, LYN, MACF1, MACROH2A1, MAP1LC3B, MAP3K8, MAPKAPK2, MARCKS, MAZ, MBNL1, MCL1, MCM3, MCTP2, MDK, MDM2, MDM4, MED13L, MEF2C, MEF2D, METRNL, MEX3C, MIS18BP1, MKI67, MLXIP, MME, MOB1A, MPP1, MPZL1, MRFAP1, MS4A1, MSI2, MT-CO1, MT-CO3, MT-CYB, MT-ND3, MT-ND5, MT1X, MTDH, MTF2, MTMR1, MTPN, MX1, MX2, MYB, MYL12B, MYL6, MYLK, MYO1C, MZB1, MZT2A, MZT2B, NACA, NAP1L1, NARF, NASP, NAV1, NCF1, NDUFA1, NDUFA13, NDUFB1, NDUFB11, NDUFS5, NEIL1, NFKB2, NFKBIA, NIBAN3, NIPBL, NONO, NPIPB5, NPM1, NR3C1, NR4A1, NR4A2, NREP, NRIP1, NSD3, NSMCE1, NSMCE3, NUCB2, NUCKS1, NUCLEOLIN, NUSAP1, OAS1, OAS2, OGA, OGFRL1, ORAI2, OSBPL10, OST4, OTUD1, P2RX5, P2RY10, P4HA2, PA2G4, PAG1, PAIP2, PARK7, PARP1, PAX5, PCBP2, PCDH9, PCLAF, PCNA, PDE4B, PDE7A, PDLIM1, PEBP1, PECAM1, PFDN5, PGK1, PHACTR1, PIK3IP1, PIK3R1, PIM3, PITPNM2, PKD2, PKIG, PKN2, PLAC8, PLD4, PLEKHA2, PLP2, PLPP5, PMAIP1, PNISR, PNN, PNRC1, POU2AF1, POU2F2, PPDPF, PPIA, PPIB, PPM1K, PPP1CA, PPP1CB, PPP1R14A, PPP1R14B, PPP1R15A, PPP1R2, PRDX1, PRDX2, PRDX6, PRKAR1A, PRXL2A, PSD3, PSIP1, PSMA7, PSME1, PTEN, PTGES3, PTMA, PTP4A2, PTPN2, PTPRE, QRSL1, RAC1, RAD21, RAG1, RAG2, RALBP1, RALGPS2, RAN, RANBP1, RAP1B, RAPGEF5, RASGEF1B, RB1, RB1CC1, RBBP4, RBBP6, RBM3, RCSD1, REL, REPIN1, RETREG1, REXO2, RGS16, RGS2, RHOA, RHOH, RILPL2, RIMS3, RIPOR2, RNASEH2B, RNASET2, RNF13, RNF213, RNF41, RNGTT, ROCK1, RPL10, RPL10A, RPL11, RPL12, RPL13, RPL13A, RPL14, RPL17, RPL18, RPL18A, RPL19, RPL21, RPL22, RPL23, RPL23A, RPL24, RPL26, RPL27, RPL27A, RPL28, RPL29, RPL3, RPL30, RPL31, RPL32, RPL34, RPL35, RPL35A, RPL36, RPL36A, RPL37, RPL37A, RPL38, RPL39, RPL4, RPL41, RPL5, RPL6, RPL7A, RPL8, RPL9, RPLP0, RPLP1, RPLP2, RPS10, RPS12, RPS13, RPS14, RPS15, RPS15A, RPS16, RPS17, RPS18, RPS19, RPS2, RPS20, RPS21, RPS23, RPS25, RPS26, RPS27, RPS27A, RPS28, RPS29, RPS3, RPS3A, RPS4X, RPS4Y1, RPS5, RPS6, RPS7, RPS8, RPS9, RPSA, RRAS2, RSF1, RTN4, RUBCNL, S100A10, S100A4, S100A6, S100A8, S100A9, S1PR4, SAMD9L, SAP18, SARAF, SAT1, SATB1, SC5D, SCAF11, SEC61B, SEC61G, SEC63, SEL1L3, SELENOH, SELENOK, SELL, SEM1, SEPTIN6, SEPTIN9, SERBP1, SERPINB1, SET, SFPQ, SFXN1, SH3BGRL3, SH3BP5, SIAH2, SLC25A3, SLC25A5, SLC2A3, SLC44A1, SLC5A3, SLC8B1, SLC9A7, SMAP2, SMARCA4, SMARCB1, SMARCD2, SMC4, SMCHD1, SMG1, SMIM14, SMIM3, SNRPD1, SNRPD2, SNRPD3, SNRPE, SNRPF, SNU13, SOCS2, SOD2, SORL1, SOX4, SP100, SP110, SP140, SPIB, SPINK2, SPINT2, SPN, SPRING1, SPRY1, SPTBN1, SREK1, SRP14, SRP9, SRSF2, SRSF3, SRSF7, SRSF9, SSBP2, SSR4, ST3GAL5, STAT1, STAT2, STIM2, STK17A, STK17B, STK4, STMN1, STRBP, STX7, SUB1, SUMO2, SWAP70, SYF2, SYK, SYNE3, SYNGR1, SYNGR2, SYVN1, TAF7, TAGAP, TAMALIN, TAPT1, TAX1BP1, TBC1D1, TBCA, TCF3, TCF4, TCF7L2, TCL1A, TCL1B, TENT5C, TERF1, TFDP2, THUMPD1, TIFA, TKT, TLE4, TLE5, TMA7, TMEM131, TMEM131L, TMEM154, TMEM156, TMEM243, TMF1, TMPO, TMSB4X, TNFRSF13B, TNFRSF13C, TOMM7, TOP1, TOP2A, TOP2B, TP53INP1, TPM3, TPM4, TPT1, TRABD, TRAF3IP3, TRAM1, TRIM22, TSC22D3, TSC22D4, TSPAN14, TSTD1, TTC7A, TTN, TUBA1B, TUBB, TXN, TXNIP, TYMP, TYMS, UBA52, UBB, UBC, UBE2D2, UBE2I, UBE2J1, UBE3A, UBL5, UBXN1, UCP2, UGP2, UHRF1, UHRF2, UQCR10, UQCRB, UQCRH, UTRN, VAMP8, VDAC1, VIM, VPREB1, VPREB3, VPS13C, VPS37B, WASF1, WASF2, WDR74, XAF1, XBP1, YBX1, YBX3, YPEL1, YPEL3, YPEL5, YWHAE, YWHAQ, YWHAZ, ZBTB18, ZBTB20, ZC3HAV1, ZCCHC7, ZEB2, ZFP36, ZFP36L2, ZMIZ1, ZNF101, ZNF106, ZNF207, ZNF22, ZNF331, ZNF706, ZNF791
Column: 41598_2024_80993_MOESM1_ESM.xlsx-Table_S5-Unnamed_6

Genes (459): A2M, ACE, ADAM10, ADAM12, ADAM15, ADAM17, ADAM23, ADAM28, ADAM9, ADIPOQ, ADM, ADM2, AGRN, AGRP, AGT, ALOX5AP, ANGPT1, ANGPT2, ANGPT4, ANGPTL1, ANGPTL2, ANGPTL3, ANGPTL4, ANXA1, APLN, APOB, APOD, APOE, APP, AREG, ARF1, ARTN, ASIP, AVP, B2M, BDNF, BGN, BMP2, BMP3, BMP4, BMP5, BMP6, BMP7, BMP8B, BST1, BTC, BTLA, C1QA, C1QB, C3, C5, CALCA, CALM1, CALM2, CALM3, CALR, CAMP, CCL13, CCL19, CCL2, CCL20, CCL22, CCL23, CCL25, CCL26, CCL28, CCL3, CCL3L1, CCL4, CCL5, CCL7, CCL8, CCN1, CCN2, CD14, CD24, CD274, CD34, CD40LG, CD55, CD5L, CD70, CD80, CD86, CDH1, CFH, CHAD, CLCF1, CLEC11A, CLEC3A, CNTN2, CNTN4, COL11A1, COL14A1, COL18A1, COL1A1, COL1A2, COL2A1, COL3A1, COL4A1, COL4A2, COL4A3, COL4A4, COL4A5, COL4A6, COL5A1, COL5A2, COL5A3, COL6A1, COL6A2, COL6A3, COL7A1, COL8A1, CP, CSF1, CSF2, CSF3, CTF1, CTHRC1, CX3CL1, CXCL1, CXCL10, CXCL11, CXCL12, CXCL16, CXCL2, CXCL3, CXCL5, CXCL6, CXCL8, CXCL9, DCN, DEFB1, DKK1, DLK1, DLK2, DLL1, DLL3, DLL4, DUSP18, EBI3, ECM1, EDIL3, EDN1, EDN3, EFEMP1, EFEMP2, EFNA1, EFNA3, EFNA4, EFNA5, EFNB1, EFNB2, EFNB3, EGFL8, EREG, F10, F12, F13A1, F8, FARP2, FASLG, FAT4, FBLN1, FBLN2, FBN1, FGF1, FGF10, FGF11, FGF13, FGF14, FGF18, FGF2, FGF22, FGF23, FGF7, FGF9, FGL1, FIRRM, FLT3LG, FN1, FST, GAS6, GDF10, GDF11, GDF7, GH1, GNAI2, GNAS, GNB3, GPC3, GPI, GREM1, GSTP1, GZMB, HAS2, HBEGF, HDC, HEBP1, HGF, HHIPL2, HLA-A, HLA-B, HLA-C, HLA-DRB1, HLA-E, HLA-G, HMGB1, HP, HRAS, HSP90AA1, HSP90B1, HSPA1A, HSPG2, IBSP, ICAM1, ICAM2, ICAM3, ICAM4, ICAM5, ICOSLG, IFNG, IFNL1, IGF1, IGFBP4, IHH, IL10, IL11, IL12A, IL13, IL15, IL16, IL17A, IL18, IL1A, IL1B, IL1RN, IL2, IL23A, IL3, IL34, IL4, IL6, IL7, INHA, INHBA, INHBB, ITGB3BP, JAG1, JAG2, KITLG, L1CAM, LAMA2, LAMA3, LAMA4, LAMA5, LAMB1, LAMB2, LAMB3, LAMC1, LEFTY2, LGALS3BP, LGALS9, LIF, LIN7C, LPL, LRP1B, LRPAP1, LTA, LTB, LTBP1, LTBP3, LTF, LY6G5C, LY86, LYZ, MADCAM1, MATN1, MDK, MEPE, MFAP2, MFAP5, MFGE8, MFNG, MIA, MMP13, MMP2, MMP9, NAMPT, NCAM1, NCR3LG1, NDP, NGF, NID1, NID2, NLGN1, NLGN2, NLGN3, NMU, NPNT, NPPC, NPY, NRG1, NRG2, NRG4, NRTN, NTF3, NTN1, NTN4, NTNG1, NTNG2, NTS, NUCB2, NXPH2, NXPH3, OLFM2, OMG, ORM1, OSM, OSTN, OXT, P4HB, PAPLN, PDAP1, PDCD1LG2, PDGFA, PDGFB, PDGFC, PDGFD, PENK, PF4, PGF, PI3, PIGF, PKM, PLAT, PLAU, PLTP, PNOC, PODXL, PODXL2, POMC, PON2, PPBP, PPY, PROC, PROS1, PRSS23, PSAP, PSEN1, PSPN, PTDSS1, PTGS2, PTH2, PTHLH, PTMA, PTN, QDPR, RARRES2, REN, RGMA, RGMB, RIMS1, RNASE2, RPH3A, RPS19, RSPO1, RSPO2, RSPO3, RTN4, S100A8, S100A9, SAA1, SCGB3A1, SCT, SELPLG, SEMA3A, SEMA3B, SEMA3C, SEMA3D, SEMA3E, SEMA3F, SEMA3G, SEMA4A, SEMA4B, SEMA4C, SEMA4D, SEMA4F, SEMA5A, SEMA6A, SEMA6D, SEMA7A, SERPINA1, SERPINE1, SERPINE2, SERPING1, SFRP1, SFTPD, SLIT1, SLIT2, SLIT3, SLPI, SORBS1, SOST, SPINT1, SPON2, SPP1, SYTL3, TCN2, TCTN1, TF, TFPI, TG, TGFA, TGFB1, TGFB2, TGFB3, TGM2, THBS1, THBS2, TIMP1, TIMP2, TIMP3, TNC, TNF, TNFRSF14, TNFRSF4, TNFSF10, TNFSF11, TNFSF12, TNFSF13B, TNFSF14, TNFSF15, TNFSF4, TNFSF8, TNFSF9, TPH1, TSLP, UBA52, ULBP2, VASP, VCAM1, VCAN, VEGFA, VEGFB, VEGFC, VIM, VWF, WNT11, WNT16, WNT3, WNT4, WNT5A, WNT7A, XCL1, XCL2, YARS1, ZG16B, ZP3
Column: 41598_2024_80993_MOESM1_ESM.xlsx-Table_S6-Table_S6_Ligand-receptor_interactions_between_cell_subpopulations

Genes (462): ABCA1, ACKR2, ACKR3, ACKR4, ACVR1, ACVR1B, ACVR1C, ACVR2A, ACVR2B, ACVRL1, ADCY1, ADCY7, ADCY9, ADIPOR1, ADIPOR2, ADORA2B, ADRA2A, ADRA2B, ADRB2, AGTR1, ALOX5, AMFR, APLNR, APLP2, AQP1, ASGR1, ASGR2, ATP1A3, ATP6AP2, ATRN, AVPR1A, AXL, BAMBI, BCAM, BDKRB2, BMPR1A, BMPR1B, BMPR2, BOC, BTLA, C3AR1, C5AR1, C5AR2, CACHD1, CACNA1C, CALCRL, CANX, CATSPER1, CAV1, CCR1, CCR10, CCR2, CCR3, CCR4, CCR5, CCR6, CCR7, CCR9, CCRL2, CD109, CD151, CD180, CD19, CD1A, CD1B, CD247, CD27, CD28, CD36, CD3D, CD3G, CD4, CD40, CD44, CD46, CD47, CD48, CD5, CD53, CD63, CD72, CD74, CD79A, CD81, CD82, CD9, CD93, CDH19, CDH2, CDON, CELSR1, CLEC10A, CLEC2B, CMKLR1, CNR1, CNTFR, CNTN1, CNTNAP1, CNTNAP2, COL13A1, COL17A1, CR1, CRLF1, CSF1R, CSF2RA, CSF2RB, CSF3R, CSPG4, CTLA4, CX3CR1, CXCR1, CXCR2, CXCR3, CXCR4, CXCR6, DCBLD2, DCC, DCHS1, DDR1, DDR2, DRD4, DYSF, EDNRA, EDNRB, EGFR, ENG, EPHA1, EPHA2, EPHA3, EPHA4, EPHA5, EPHB1, EPHB2, EPHB3, EPHB4, EPHB6, EPOR, ERAP1, ERBB2, ERBB4, ESAM, F11R, F2R, F3, FAP, FAS, FGFR1, FGFR2, FGFR3, FGFRL1, FLT1, FLT3, FLT4, FPR1, FPR2, FPR3, FZD1, FZD10, FZD2, FZD3, FZD4, FZD5, FZD6, FZD7, FZD8, FZD9, GFRA1, GFRA2, GHR, GJB2, GP9, GPC1, GPC2, GPC4, GPR162, GRIN2C, GRM3, GYPE, HAVCR2, HFE, HHIP, HLA-F, HMMR, HRH1, HRH2, HTR1F, HTR2A, HTR2B, HTR7, ICOS, IFITM1, IFNGR1, IFNGR2, IFNLR1, IGF1R, IGF2R, IL10RA, IL10RB, IL11RA, IL12RB1, IL12RB2, IL13RA1, IL15RA, IL17RA, IL17RC, IL18R1, IL18RAP, IL1R1, IL1R2, IL1RAP, IL23R, IL27RA, IL2RA, IL2RB, IL2RG, IL36R, IL3RA, IL4R, IL6R, IL6ST, IL7R, INSR, ITGA1, ITGA10, ITGA11, ITGA2, ITGA2B, ITGA3, ITGA4, ITGA5, ITGA6, ITGA7, ITGA8, ITGA9, ITGAD, ITGAE, ITGAL, ITGAM, ITGAV, ITGAX, ITGB1, ITGB2, ITGB3, ITGB4, ITGB5, ITGB7, ITGB8, JMJD6, KCNA3, KCND1, KCNJ15, KCNN4, KCNQ1, KCNQ5, KDR, KEL, KIDINS220, KIR2DL1, KIR2DL3, KIR2DL4, KIR3DL1, KIR3DL2, KIT, KLRC1, KLRC2, KLRD1, KLRG1, KLRK1, KREMEN1, KREMEN2, LDLR, LEPR, LGR4, LGR6, LIFR, LILRB1, LILRB2, LINGO1, LPAR3, LRP1, LRP11, LRP4, LRP5, LRP6, LRP8, LRRC4, LRRC4C, LSR, LTBR, LY96, LYVE1, MAGED1, MARCO, MC1R, MCAM, MERTK, MET, MGRN1, MRC2, MYLK, NCR3, NCSTN, NEO1, NGFR, NMUR1, NOTCH1, NOTCH2, NOTCH3, NOTCH4, NPR2, NPR3, NPY1R, NRCAM, NRP1, NRP2, NRXN1, NRXN2, NRXN3, NT5E, NTRK1, NTRK2, NTRK3, NTSR1, OGFR, OLR1, OPRK1, OPRL1, OSMR, OXTR, P2RX7, PDCD1, PDE1A, PDE1B, PDE1C, PDGFRA, PDGFRB, PECAM1, PGAP6, PGRMC1, PHEX, PLAUR, PLD2, PLSCR4, PLXNA1, PLXNA2, PLXNA3, PLXNA4, PLXNB1, PLXNB2, PLXNC1, PLXND1, PRLR, PROCR, PTCH1, PTCH2, PTGDR, PTGDR2, PTGIR, PTH1R, PTH2R, PTPRA, PTPRD, PTPRF, PTPRG, PTPRM, PTPRS, PTPRU, PTPRZ1, RAMP1, RAMP2, RET, RHAG, RHBDL2, ROBO1, ROBO2, ROBO3, ROBO4, ROR1, ROR2, RPSA, RTN4R, RTN4RL1, RYK, S1PR1, S1PR3, S1PR4, S1PR5, SCARB1, SCARF1, SCN8A, SDC1, SDC2, SDC3, SDC4, SELE, SELL, SIGLEC10, SIRPA, SIRPG, SLC16A4, SLC17A7, SLC18A2, SLC40A1, SLC45A3, SORL1, SORT1, ST14, TBXA2R, TEK, TFR2, TFRC, TGFBR1, TGFBR2, TGFBR3, THBD, TIE1, TLR1, TLR2, TLR4, TLR5, TLR6, TLR7, TLR9, TMEM222, TMEM67, TMIGD2, TNFRSF10A, TNFRSF10B, TNFRSF10C, TNFRSF10D, TNFRSF11A, TNFRSF11B, TNFRSF12A, TNFRSF13B, TNFRSF13C, TNFRSF14, TNFRSF17, TNFRSF19, TNFRSF1A, TNFRSF1B, TNFRSF21, TNFRSF25, TNFRSF4, TNFRSF8, TNFRSF9, TNFSF4, TRAF2, TRAF3, TREM2, TRPC3, TSHR, TSPAN1, TYRO3, TYROBP, UNC5B, UNC5C, VANGL1, VIPR1, VIPR2, VLDLR, XCR1, ZNRF3
Column: 41598_2024_80993_MOESM1_ESM.xlsx-Table_S6-Unnamed_1

Paper: PMC11603148 (part 2 of 2)
